Paper: PMC12895308
Source: Rummagene, which extracts columns of genes from supplementary tables. Genes are given as human symbols even where the study used another organism, and not in the table's order.

Column: NIHMS2129381-supplement-Supplementary_Material.pdf-40-Unnamed_1
Genes (24): MAF, CD8A, LEF1, NKG7, CCR8, RORC, CXCR5, FOXP3, ZEB2, IKZF2, IL10, KLRG1, PRF1, IL23R, TCF7, GZMB, TNFRSF4, FCER1G, PDCD1, IL17F, CCR7, GZMA, TNFRSF18, BCL6

Column: NIHMS2129381-supplement-Supplementary_Material.pdf-40-LEF1
Genes (8): GZMA, PDCD1, NKG7, GZMB, KLRG1, CD8A, PRF1, CD4

Column: NIHMS2129381-supplement-Supplementary_Material.pdf-42-Unnamed_1
Genes (5): C6, C4A, C5, C3, C2
